Gene lists read by software from the paper's tables and supplementary files (Rummagene). Names were converted to human gene symbols, whatever the organism studied; row order is not kept.

Genes (5): STAT4, STAT1, STAT6, STAT3, STAT2
Column: v1.xml-Table_1-Unnamed_0

Paper: PMC3070307
